Source: Rummagene, which extracts columns of genes from supplementary tables. Genes are given as human symbols even where the study used another organism, and not in the table's order.

Genes (22): ADM, BMPR1B, CCL24, CD209, CSRP1, CXCL9, FABP6, FGF7, FGFR4, GHR, MMP9, OGN, PRLR, ROBO3, SCG2, SDC1, SEMA6D, SSTR1, TINAGL1, TNFRSF8, TSLP, ULBP1
Column: Data_Sheet_7.XLSX-Sheet1-PSME2
Caption: gene model above the minimum deviance with 25 genes was identified (Figures 4A,B and **Supplementary Table 7**)  Click here for additional data file

Genes (13): ADM, CSRP1, FGF7, FGFR4, GHR, MMP9, PSME2, SCG2, SEMA6D, SSTR1, TINAGL1, TNFRSF8, TSLP
Column: fgene-11-00912.nxml--ID
Caption: IGHE, SEMA6D, ADM, FGF7, SCG2, TSLP, FGFR4, GHR, SSTR1, and TNFRSF8 (Figure 4C and **Table 1**)  The immune-genes signature modelPSME2TINAGL1MMP9CSRP1R0B03IGHESEMA6DADMFGF7SCG2TSLPFGFR4GHRSSTR1TNFRSF8

Genes (18): BATF, EGR1, EGR2, EOMES, ERG, ESR1, FLI1, FOXA1, FOXO1, FOXP3, GATA3, MAF, MEF2C, SPIB, STAT1, TCF7L2, TEAD1, TP63
Column: Data_Sheet_6.XLSX-corResult-TF
Caption: as |correlation coefficient >0.4| and p < 0.001. As shown in Figure 3 and **Supplementary Tables 6**  Click here for additional data file

Genes (16): BMPR1B, CD209, CD3D, CXCL9, CXCR3, FGF7, HLA-G, IFITM1, IL2RG, LTA, OGN, PDCD1, PSME2, TCF7L2, TNFRSF8, TSLP
Column: Data_Sheet_6.XLSX-corResult-immuneGene
Caption: as |correlation coefficient >0.4| and p < 0.001. As shown in Figure 3 and **Supplementary Tables 6**  Click here for additional data file

Genes (80): ASCL1, ATF3, BACH2, BATF, BCL6, BRCA1, CBX2, CBX7, CBX8, CEBPA, CENPA, E2F1, E2F7, EBF1, EGR1, EGR2, ELF5, EMX1, EOMES, EPAS1, EPO, ERG, ESR1, ETV1, EZH1, EZH2, FLI1, FOS, FOXA1, FOXM1, FOXO1, FOXP2, FOXP3, GATA3, GATA4, H2AX, HOXA9, HOXB13, HOXC11, JUN, KAT2B, KLF11, KLF4, LEF1, LHX2, LMNB1, LMO2, MAF, MAFF, MAZ, MEF2C, MITF, MYBL2, MYH11, NCAPG, NFE2, NR3C1, NR4A1, NR5A2, PPARG, RARA, RBP2, RUNX1T1, RXRG, SALL4, SAP30, SOX17, SOX2, SPDEF, SPIB, SREBF1, STAT1, STAT5A, STAT5B, TAL1, TCF7L2, TEAD1, TEAD4, TP63, YAP1
Column: Data_Sheet_5.XLS-TFdiff-ID
Caption: (Supplementary Table 4). There were 80 tumor-related TFs among the DEGs (Figure 2B and **Supplementary Table 5**)  Click here for additional data file

Genes (1361): A2M, ABCC4, ACKR1, ACKR3, ACO1, ACTA1, ACTG1, ACVR1B, ACVR1C, ACVR2A, ACVR2B, ACVRL1, ADA2, ADAR, ADCYAP1R1, ADIPOQ, ADIPOR1, ADIPOR2, ADM, ADM2, ADRB1, ADRB2, ADRM1, AEN, AGER, AGRP, AGT, AGTR1, AGTR2, AHNAK, AIMP1, AKT1, AKT2, AKT3, ALB, AMBN, AMELX, AMH, AMHR2, ANGPT1, ANGPT4, ANGPTL1, ANGPTL2, ANGPTL3, ANGPTL4, ANGPTL5, ANGPTL6, ANGPTL7, ANOS1, ANXA6, AP3B1, APLN, APLNR, APOBEC3A, APOBEC3C, APOBEC3F, APOBEC3G, APOBEC3H, APOD, APOH, APOM, AQP9, AR, ARAF, AREG, ARG2, ARRB1, ARTN, AVP, AVPR1A, AVPR1B, AVPR2, AZGP1, AZU1, B2M, BACH2, BCL10, BCL3, BDNF, BECN1, BID, BIRC5, BLNK, BMP1, BMP10, BMP15, BMP2, BMP3, BMP4, BMP5, BMP6, BMP7, BMP8A, BMP8B, BMPR1A, BMPR1B, BMPR2, BPHL, BPI, BPIFA1, BPIFA2, BPIFA3, BPIFB1, BPIFB2, BPIFB3, BPIFB4, BPIFB6, BPIFC, BRAF, BRD8, BST2, BTC, BTK, C3, C3AR1, C5, C5AR1, C5AR2, C8G, CACYBP, CALCA, CALCB, CALCR, CALCRL, CALR, CAMP, CANX, CARD11, CASP3, CAT, CBL, CBLB, CBLC, CCK, CCL1, CCL11, CCL13, CCL14, CCL15, CCL16, CCL17, CCL18, CCL19, CCL2, CCL20, CCL21, CCL22, CCL23, CCL24, CCL25, CCL26, CCL27, CCL28, CCL3, CCL3L1, CCL3L3, CCL4, CCL4L1, CCL4L2, CCL5, CCL7, CCL8, CCN1, CCN2, CCR1, CCR10, CCR3, CCR4, CCR5, CCR6, CCR7, CCR8, CCR9, CCRL2, CD14, CD19, CD1A, CD1B, CD1C, CD1D, CD1E, CD209, CD22, CD244, CD247, CD28, CD320, CD3D, CD3E, CD3G, CD4, CD40, CD40LG, CD48, CD70, CD72, CD74, CD79A, CD79B, CD81, CD86, CD8A, CD8B, CDC42, CDH1, CDK4, CDNF, CELA1, CER1, CETP, CGA, CGB1, CGB2, CGB5, CGB7, CGB8, CHGA, CHGB, CHIT1, CHP2, CHUK, CIITA, CKLF, CLCF1, CLDN4, CLEC11A, CLEC4M, CMA1, CMKLR1, CMTM1, CMTM2, CMTM3, CMTM4, CMTM5, CMTM6, CMTM7, CMTM8, CNTF, CNTFR, COLEC10, COLEC12, CORT, CR2, CRABP1, CRABP2, CREB1, CRH, CRHR1, CRHR2, CRIM1, CRIPTO, CRIPTO3, CRLF1, CRLF2, CRLF3, CRP, CSF1, CSF1R, CSF2, CSF2RA, CSF2RB, CSF3, CSF3R, CSH1, CSH2, CSHL1, CSK, CSPG5, CSRP1, CST4, CTF1, CTLA4, CTSB, CTSE, CTSG, CTSL, CTSS, CX3CL1, CX3CR1, CXCL1, CXCL10, CXCL11, CXCL12, CXCL13, CXCL14, CXCL16, CXCL17, CXCL2, CXCL3, CXCL5, CXCL6, CXCL8, CXCL9, CXCR2, CXCR3, CXCR4, CXCR5, CXCR6, CYBB, CYLD, CYSLTR1, CYSLTR2, DAXX, DCD, DCK, DDX17, DEFA1, DEFA3, DEFA4, DEFA5, DEFA6, DEFB1, DEFB103A, DEFB103B, DEFB104A, DEFB104B, DEFB105A, DEFB105B, DEFB106A, DEFB106B, DEFB107A, DEFB107B, DEFB108B, DEFB110, DEFB112, DEFB113, DEFB114, DEFB115, DEFB116, DEFB118, DEFB119, DEFB121, DEFB123, DEFB124, DEFB125, DEFB126, DEFB127, DEFB128, DEFB129, DEFB130A, DEFB131A, DEFB132, DEFB134, DEFB136, DEFB4B, DES, DHX58, DKK1, DLL4, DMBT1, DUOX1, DUOX2, EBI3, ECD, ECPAS, EDN1, EDN2, EDN3, EDNRA, EDNRB, EED, EGF, EGFR, EIF2AK2, ELANE, ELAVL1, ELN, ENG, EPGN, EPO, EPOR, EPPIN, ERAP1, ERAP2, EREG, ESM1, ESR1, ESR2, ESRRA, ESRRB, ESRRG, F2R, F2RL1, FABP12, FABP2, FABP3, FABP4, FABP5, FABP6, FABP7, FABP9, FAM3B, FAM3C, FAM3D, FAS, FASLG, FCER1G, FCGR2B, FCGR3A, FCGR3B, FCGRT, FCN2, FGA, FGF1, FGF10, FGF11, FGF12, FGF13, FGF14, FGF16, FGF17, FGF18, FGF19, FGF2, FGF20, FGF21, FGF22, FGF23, FGF3, FGF4, FGF5, FGF6, FGF7, FGF8, FGF9, FGFR1, FGFR2, FGFR3, FGFR4, FGFRL1, FGR, FIGNL2, FLT1, FLT3, FLT3LG, FLT4, FOS, FPR1, FPR2, FSHB, FSHR, FURIN, FYN, GAL, GALP, GALR2, GALR3, GAST, GBP2, GCG, GCGR, GDF1, GDF10, GDF11, GDF15, GDF2, GDF3, GDF5, GDF6, GDF7, GDF9, GDNF, GFAP, GH1, GH2, GHR, GHRH, GHRHR, GHRL, GHSR, GIP, GIPR, GKN1, GLP1R, GLP2R, GMFB, GMFG, GNAI1, GNLY, GNRH1, GNRH2, GNRHR, GPER1, GPHA2, GPHB5, GPI, GPR17, GPR32, GPR33, GRAP2, GRB2, GREM1, GREM2, GRK2, GRN, GRP, GSK3B, GUCA2A, GZMB, HAMP, HBEGF, HCK, HCST, HDAC1, HDGF, HDGFL3, HFE, HGF, HJV, HLA-A, HLA-B, HLA-C, HLA-DMA, HLA-DMB, HLA-DOA, HLA-DOB, HLA-DPA1, HLA-DPB1, HLA-DQA1, HLA-DQA2, HLA-DQB1, HLA-DRA, HLA-DRB1, HLA-DRB3, HLA-DRB4, HLA-DRB5, HLA-E, HLA-F, HLA-G, HMGB1, HMOX1, HNF4A, HNF4G, HRAS, HRG, HSP90AA1, HSP90AB1, HSPA1A, HSPA1B, HSPA1L, HSPA2, HSPA4, HSPA5, HSPA6, HSPA8, HTN1, HTN3, HTR1A, HTR3A, HTR3B, HTR3C, HTR3D, HTR3E, IAPP, ICAM1, ICAM2, ICOS, IDO1, IFI30, IFIH1, IFITM1, IFNA1, IFNA10, IFNA13, IFNA14, IFNA16, IFNA17, IFNA2, IFNA21, IFNA4, IFNA5, IFNA6, IFNA7, IFNA8, IFNAR1, IFNAR2, IFNB1, IFNE, IFNG, IFNGR1, IFNGR2, IFNK, IFNL1, IFNL2, IFNL3, IFNLR1, IFNW1, IGF1, IGF1R, IGF2, IGF2R, IGH, IGK, IGL, IKBKB, IKBKE, IKBKG, IL10, IL10RA, IL10RB, IL11, IL11RA, IL12A, IL12B, IL12RB1, IL12RB2, IL13, IL13RA1, IL13RA2, IL15, IL15RA, IL16, IL17A, IL17B, IL17C, IL17D, IL17F, IL17RA, IL17RB, IL17RC, IL17RD, IL17RE, IL18, IL18R1, IL18RAP, IL19, IL1A, IL1B, IL1R1, IL1R2, IL1RAP, IL1RN, IL2, IL20, IL20RA, IL20RB, IL21, IL21R, IL22, IL22RA1, IL22RA2, IL23A, IL23R, IL24, IL25, IL26, IL27, IL27RA, IL2RA, IL2RB, IL2RG, IL3, IL31, IL31RA, IL32, IL33, IL33R, IL34, IL36A, IL36B, IL36G, IL36R, IL36RN, IL37, IL38, IL3RA, IL4, IL4R, IL5, IL5RA, IL6, IL6R, IL6ST, IL7, IL7R, IL9, IL9R, ILK, INHA, INHBA, INHBB, INHBC, INHBE, INPP5D, INS, INS-IGF2, INSL3, INSL4, INSL5, INSL6, INSR, IREB2, IRF1, IRF3, IRF5, IRF7, IRF9, ISG15, ISG20, ISG20L2, ITGAL, ITGAV, ITGB2, ITK, JAG1, JAG2, JAK1, JAK2, JUN, JUND, KCNH2, KDR, KIR2DL1, KIR2DL2, KIR2DL3, KIR2DL4, KIR2DL5A, KIR2DS1, KIR2DS3, KIR2DS4, KIR2DS5, KIR3DL1, KIR3DL2, KIR3DL3, KITLG, KL, KLKB1, KLRC1, KLRC2, KLRC3, KLRC4, KLRD1, KLRK1, KNG1, KRAS, LACRT, LALBA, LANCL1, LAT, LBP, LCK, LCN1, LCN10, LCN12, LCN15, LCN2, LCN6, LCN8, LCN9, LCNL1, LCP2, LEAP2, LECT2, LEFTY1, LEFTY2, LEP, LEPR, LGMN, LGR4, LGR5, LGR6, LHB, LHCGR, LIF, LIFR, LILRB3, LIMS1, LMBR1, LMBR1L, LOC102724971, LOC105379528, LPA, LRP1, LRSAM1, LTA, LTB, LTB4R, LTB4R2, LTBP1, LTBP2, LTBP3, LTBP4, LTBR, LTF, LYN, LYZ, MALT1, MANF, MAP2K1, MAP2K2, MAP3K14, MAP3K8, MAPK1, MAPK14, MAPK3, MAPK8, MAPT, MARCO, MASP1, MASP2, MAVS, MBL2, MC1R, MC2R, MC3R, MC4R, MCHR1, MCHR2, MDK, MET, MIA, MICA, MICB, MIF, MLN, MLNR, MMP12, MMP9, MPL, MPO, MR1, MSR1, MSTN, MTNR1A, MTNR1B, MUC4, MUC5AC, MX1, MX2, MYDGF, NAMPT, NCK1, NCK2, NCOR2, NCR1, NCR2, NCR3, NDP, NDRG1, NEDD4, NENF, NEO1, NFAT5, NFATC1, NFATC2, NFATC3, NFATC4, NFKB1, NFKBIA, NFKBIB, NFKBIE, NFKBIZ, NFYA, NFYB, NFYC, NGF, NGFR, NLRX1, NMB, NMBR, NOD1, NOD2, NODAL, NOS1, NOS2, NOX1, NOX3, NOX4, NOX5, NPFF, NPPA, NPPB, NPPC, NPR1, NPR3, NPY, NR0B1, NR0B2, NR1D1, NR1D2, NR1H2, NR1H3, NR1H4, NR1I2, NR1I3, NR2C1, NR2C2, NR2E1, NR2E3, NR2F1, NR2F2, NR2F6, NR3C1, NR3C2, NR4A1, NR4A2, NR4A3, NR5A1, NR5A2, NR6A1, NRAS, NRG1, NRG2, NRG3, NRG4, NRP1, NRP2, NRTN, NTF3, NTF4, NTS, NUDT6, OAS1, OASL, OBP2A, OBP2B, OGFR, OGN, OLR1, OPRD1, OPRK1, OPRL1, OPRM1, ORM1, ORM2, OSGIN1, OSM, OSMR, OSTN, OXT, OXTR, PAEP, PAK1, PAK2, PAK3, PAK4, PAK5, PAK6, PCSK1, PCSK2, PDCD1, PDF, PDGFA, PDGFB, PDGFC, PDGFD, PDGFRA, PDGFRB, PDGFRL, PDIA2, PDIA3, PDK1, PDYN, PENK, PF4, PF4V1, PGC, PGF, PGLYRP1, PGLYRP2, PGLYRP3, PGLYRP4, PGR, PGRMC2, PI15, PI3, PIK3CA, PIK3CB, PIK3CD, PIK3CG, PIK3R1, PIK3R2, PIK3R3, PIK3R5, PLA2G2A, PLAAT4, PLAU, PLAUR, PLCG1, PLCG2, PLSCR1, PLTP, PLXNA1, PLXNA2, PLXNA3, PLXNA4, PLXNB1, PLXNB2, PLXNB3, PLXNC1, PLXND1, PMCH, PML, PMP2, PNOC, POMC, PPARA, PPARD, PPARG, PPBP, PPIA, PPP3CA, PPP3CB, PPP3CC, PPP3R1, PPP3R2, PPP4C, PPY, PRDX1, PRDX2, PRF1, PRKCA, PRKCB, PRKCG, PRKCQ, PRL, PRLH, PRLHR, PRLR, PROC, PROCR, PROK1, PROK2, PRTN3, PSMB8, PSMC1, PSMC2, PSMC3, PSMC4, PSMC5, PSMC6, PSMD1, PSMD10, PSMD11, PSMD13, PSMD14, PSMD2, PSMD3, PSMD4, PSMD5, PSMD6, PSMD7, PSMD8, PSME1, PSME2, PSME3, PSPN, PTAFR, PTGDR, PTGDR2, PTGDS, PTGER1, PTGER2, PTGER3, PTGER4, PTGFR, PTGS2, PTH, PTH1R, PTH2, PTH2R, PTHLH, PTK2, PTK2B, PTN, PTPN11, PTPN6, PTPRC, PTX3, PYY, QRFP, R3HDML, RABEP1, RABEP2, RAC1, RAC2, RAC3, RAET1E, RAET1G, RAET1L, RAF1, RARA, RARB, RARG, RASGRP1, RASGRP3, RBP1, RBP2, RBP4, RBP5, RBP7, REG1A, REG3G, RELA, RELB, RETN, RETNLB, RFX5, RFXANK, RFXAP, RHOA, RIGI, RLN1, RLN2, RLN3, RNASE2, RNASE3, RNASE7, RNASEL, ROBO1, ROBO2, ROBO3, RORA, RORB, RORC, RSAD2, RXFP1, RXFP2, RXFP3, RXRA, RXRB, RXRG, S100A1, S100A10, S100A11, S100A12, S100A13, S100A14, S100A16, S100A2, S100A3, S100A5, S100A6, S100A7, S100A7A, S100A8, S100A9, S100B, S100G, S100P, S100Z, S1PR1, S1PR2, SAA1, SAA2, SBDS, SCG2, SCGB3A1, SCT, SCTR, SDC1, SDC2, SDC3, SDC4, SECTM1, SEMA3A, SEMA3B, SEMA3C, SEMA3D, SEMA3E, SEMA3F, SEMA3G, SEMA4A, SEMA4B, SEMA4C, SEMA4D, SEMA4F, SEMA4G, SEMA5A, SEMA5B, SEMA6A, SEMA6B, SEMA6C, SEMA6D, SEMA7A, SEMG1, SEMG2, SERPINA3, SERPIND1, SFTPA1, SFTPA2, SFTPD, SH2D1A, SH2D1B, SH3BP2, SHC1, SHC2, SHC3, SHC4, SKIC2, SLC10A2, SLC11A1, SLC22A17, SLC29A3, SLC40A1, SLIT1, SLIT2, SLPI, SLURP1, SOCS1, SOCS3, SOD1, SORT1, SOS1, SOS2, SP1, SPAG11A, SPAG11B, SPINK5, SPP1, SRC, SST, SSTR1, SSTR2, SSTR5, STAB2, STAT1, STAT3, STC1, STC2, STING1, SYK, SYTL1, TAC1, TACR1, TAFA1, TAFA2, TAFA3, TAFA4, TAFA5, TANK, TAP1, TAP2, TAPBP, TAPBPL, TBK1, TCF7L2, TCHHL1, TEC, TEK, TFR2, TFRC, TG, TGFA, TGFB1, TGFB2, TGFB3, TGFBR1, TGFBR2, TGFBR3, THBS1, THPO, THRA, THRB, TIE1, TINAGL1, TK2, TKFC, TLR1, TLR2, TLR3, TLR4, TLR7, TLR8, TMPRSS6, TMSB10, TMSB15A, TMSB15B, TMSB4X, TMSB4Y, TNC, TNF, TNFAIP3, TNFRSF10A, TNFRSF10B, TNFRSF10C, TNFRSF10D, TNFRSF11A, TNFRSF11B, TNFRSF12A, TNFRSF13B, TNFRSF13C, TNFRSF14, TNFRSF17, TNFRSF18, TNFRSF19, TNFRSF1A, TNFRSF1B, TNFRSF21, TNFRSF25, TNFRSF4, TNFRSF6B, TNFRSF8, TNFRSF9, TNFSF10, TNFSF11, TNFSF12, TNFSF13, TNFSF13B, TNFSF14, TNFSF15, TNFSF18, TNFSF4, TNFSF8, TNFSF9, TOR2A, TPM2, TPT1, TRAF3, TRH, TRHR, TRIM22, TRIM27, TRIM5, TRPC4AP, TSHB, TSHR, TSLP, TUBB3, TXK, TXLNA, TYK2, TYMP, TYROBP, UBR1, UBXN1, UCN, UCN2, UCN3, ULBP1, ULBP2, ULBP3, UMODL1, UNC93B1, UTS2, UTS2B, VAV1, VAV2, VAV3, VCAM1, VDR, VEGFA, VEGFB, VEGFC, VEGFD, VGF, VIM, VIP, VIPR1, VIPR2, VTN, WFDC2, WFIKKN1, WNT5A, XCL1, XCL2, XCR1, ZAP70, ZC3HAV1, ZC3HAV1L, ZYX
Column: Data_Sheet_2.XLS-all_immune-related_genes-Symbol
Caption: Click here for additional data file

Genes (334): A2M, ACO1, ACVR1C, ACVRL1, ADCYAP1R1, ADIPOQ, ADM, ADM2, ADRB1, ADRB2, AGT, AHNAK, AMH, ANGPT1, ANGPTL1, ANGPTL2, ANGPTL4, ANGPTL6, ANGPTL7, APOBEC3A, APOD, ARTN, AVPR1A, AVPR2, AZU1, BACH2, BIRC5, BMP2, BMP5, BMP6, BMP8A, BMP8B, BMPR1B, BST2, C3, C8G, CALR, CAMP, CAT, CBLC, CCL11, CCL13, CCL14, CCL17, CCL2, CCL20, CCL21, CCL23, CCL24, CCL28, CCL7, CCN1, CCR4, CCR7, CCR8, CD19, CD1A, CD209, CD3D, CETP, CGA, CLEC11A, CMA1, CNTFR, CRABP2, CRIM1, CSF3, CSF3R, CSPG5, CSRP1, CST4, CTLA4, CTSG, CX3CL1, CX3CR1, CXCL10, CXCL11, CXCL12, CXCL13, CXCL2, CXCL3, CXCL9, CXCR3, CXCR4, DEFB132, DES, EDN1, EDN2, EDN3, EDNRB, EGF, EGFR, EPO, ESM1, ESR1, FABP4, FABP6, FAM3D, FCGR3A, FGF1, FGF16, FGF2, FGF7, FGFR3, FGFR4, FLT3, FLT4, FOS, GAL, GDF10, GDF15, GDF9, GDNF, GFAP, GHR, GNAI1, GPR17, GREM2, HBEGF, HDGF, HGF, HLA-DQA2, HLA-G, HSPA6, ICAM2, ICOS, IDO1, IFI30, IFITM1, IGF1, IKBKE, IL11, IL11RA, IL17B, IL17D, IL17RD, IL18, IL19, IL20, IL21R, IL22RA1, IL22RA2, IL24, IL2RB, IL2RG, IL32, IL33, IL34, IL6, INHA, INHBA, IRF7, ISG15, ISG20, JUN, KCNH2, KDR, KL, LCN12, LEP, LEPR, LGR4, LGR6, LIFR, LRP1, LTA, LTB, LTBP4, LYZ, MARCO, MASP2, MDK, MET, MICB, MIF, MMP12, MMP9, MUC5AC, MX1, NFAT5, NFKBIE, NGFR, NMB, NOD2, NPR1, NPR3, NR2F6, NR3C1, NR3C2, NR4A1, NR4A3, NR5A2, NRG1, NRG2, NRP1, NTF4, OAS1, OASL, OBP2A, OGN, OLR1, OPRD1, ORM1, ORM2, OSM, OXTR, PAEP, PAK1, PAK3, PAK4, PCSK1, PDCD1, PDGFA, PDGFD, PDGFRA, PDGFRL, PENK, PGLYRP2, PGLYRP4, PI15, PIK3R1, PIK3R2, PLA2G2A, PLAAT4, PLAU, PLAUR, PLTP, PLXNA3, PLXNA4, PNOC, PPARA, PPARG, PPP4C, PRKCA, PRLH, PRLR, PROC, PSMD3, PSME2, PTGER3, PTGER4, PTGFR, PTGS2, PTH1R, PTN, PTX3, PYY, RABEP2, RAC3, RARA, RARB, RASGRP1, RBP2, RBP4, RBP7, RETN, RLN2, RNASE2, RNASE7, ROBO3, RSAD2, RXRG, S100A11, S100A14, S100A16, S100A7A, S100B, S100P, S1PR1, SAA1, SAA2, SCG2, SCGB3A1, SCT, SDC1, SECTM1, SEMA3A, SEMA3D, SEMA3F, SEMA3G, SEMA5A, SEMA5B, SEMA6A, SEMA6D, SEMA7A, SHC3, SLC11A1, SLC29A3, SLIT2, SOCS3, SPINK5, SPP1, SSTR1, SSTR2, STAT1, TAC1, TACR1, TAFA5, TAP1, TCF7L2, TEK, TFR2, TFRC, TGFBR2, TGFBR3, THPO, THRB, TIE1, TINAGL1, TK2, TLR4, TMPRSS6, TNFRSF10D, TNFRSF18, TNFRSF4, TNFRSF8, TNFRSF9, TNFSF13B, TNFSF4, TOR2A, TPM2, TRH, TSLP, TUBB3, TYMP, UCN, ULBP1, ULBP2, UMODL1, VAV2, VAV3, VGF, VIM, WFIKKN1
Column: Data_Sheet_3.XLS-immuneGeneExp-ID
Caption: in BRCA and their detailed expression pattern (Figure 2A and Supplementary Figure 2A and **Supplementary Table 3**)  Click here for additional data file

Genes (318): ADNP, AFF4, AR, ARID3A, ARNT, ASCL1, ASH2L, ATF1, ATF2, ATF3, ATF4, ATF7, BACH1, BACH2, BATF, BCL11A, BCL3, BCL6, BDP1, BHLHE40, BMAL1, BMI1, BRCA1, BRD1, BRD2, BRD3, BRD4, BRF1, BRF2, CBFB, CBX2, CBX3, CBX5, CBX7, CBX8, CDK2, CDK7, CDK8, CDK9, CDX2, CEBPA, CEBPB, CENPA, CHD1, CHD2, CHD7, CHD8, CIITA, CREBBP, CTNNB1, CUX1, DNMT1, DNMT3A, DYRK1A, E2F1, E2F3, E2F4, E2F6, E2F7, EBF1, EED, EGR1, EGR2, EHF, EHMT2, ELF1, ELF5, ELK1, ELK4, ELL2, EMX1, EOMES, EP400, EPAS1, EPO, EPOP, ERCC6, ERG, ESR1, ESRRA, ETS1, ETV1, EZH1, EZH2, FLI1, FOS, FOSL1, FOSL2, FOXA1, FOXA2, FOXK1, FOXM1, FOXO1, FOXO3, FOXP1, FOXP2, FOXP3, GABPA, GATA2, GATA3, GATA4, GATA6, GATAD1, GREB1, GRHL2, GTF2B, GTF2F1, GTF2I, H2AX, HCFC1, HDAC1, HDAC2, HDAC3, HDAC6, HEY1, HIF1A, HIRA, HNF1B, HNF4A, HNF4G, HOXA9, HOXB13, HOXB7, HOXC11, HOXC9, HSF1, HSF2, IKZF1, INTS11, IRF1, IRF3, IRF4, IRF5, JARID2, JMJD1C, JMJD6, JUN, JUNB, JUND, KAT2B, KAT5, KDM1A, KDM2B, KDM3A, KDM4C, KDM5A, KDM5B, KDM5C, KDM6B, KLF11, KLF4, KLF5, LEF1, LHX2, LIN9, LMNA, LMNB1, LMO2, LYL1, MAF, MAFF, MAFK, MAX, MAZ, MBD2, MBD3, MECP2, MED12, MEF2A, MEF2B, MEF2C, MEIS1, MITF, MXI1, MYB, MYBL2, MYC, MYH11, NANOG, NCAPG, NCOR2, NFATC1, NFE2, NFIC, NFYA, NFYB, NIPBL, NOTCH1, NR1H2, NR2C2, NR2F1, NR2F2, NR3C1, NR4A1, NR5A2, NRF1, NSD2, OGT, PAF1, PAX3, PAX5, PAX6, PBX1, PBX3, PDX1, PHF8, PIAS1, PML, POLR2B, POLR3A, POLR3D, POLR3G, POU2F1, POU5F1, PPARD, PPARG, PRDM1, PRKDC, RAG1, RARA, RARG, RB1, RBBP5, RBL2, RBP2, RBPJ, RCOR1, RELA, RFX2, RFX5, RING1, RNF2, RUNX1, RUNX1T1, RXRA, RXRG, RYBP, SALL4, SAP30, SCML2, SETDB1, SF1, SFMBT1, SFPQ, SIN3A, SIRT6, SIX5, SMAD1, SMAD2, SMAD3, SMAD4, SMARCA4, SMARCB1, SMARCC1, SMARCC2, SMC1A, SMC3, SNAI2, SNAPC2, SNAPC4, SOX17, SOX2, SOX4, SOX9, SP2, SPDEF, SPIB, SRC, SREBF1, SREBF2, SRF, SSRP1, STAT1, STAT2, STAT3, STAT4, STAT5A, STAT5B, STAT6, SUMO1, SUMO2, SUPT5H, TAF1, TAL1, TAT, TBL1XR1, TBP, TCF12, TCF21, TCF7, TCF7L1, TCF7L2, TEAD1, TEAD4, TERF1, TERF2, TET2, TFAP2A, TFAP2C, THAP11, TP53, TP63, TP73, TRIM28, TTF2, UBTF, USF1, USF2, VDR, VEZF1, WDR5, WWTR1, XBP1, XRN2, YAP1, YY1, ZBTB17, ZBTB33
Column: Data_Sheet_4.XLS-TF-genes
Caption: from the Cistrome Cancer database and were matched with the identified DEGs in BRCA (**Supplementary Table 4**)  Click here for additional data file

Paper: PMC7526716
